Paper: PMC10746608 (part 37 of 37)
Source: Rummagene, which extracts columns of genes from supplementary tables. Genes are given as human symbols even where the study used another organism, and not in the table's order.

Column: 427_2023_709_MOESM3_ESM.xlsx-ChEA_analysis-Unnamed_152
Genes (18): ACSF3, ALDH16A1, CROCC, DLL3, FABP5, FGF18, FOXJ3, HEATR5B, HPS5, LHFPL3, MYO9A, NT5DC2, PIK3C3, PLAC8L1, PLEKHM3, SDK2, SNAP29, TNKS2

Column: 427_2023_709_MOESM3_ESM.xlsx-ChEA_analysis-Unnamed_153
Genes (18): ALK, CRH, EIF2S2, ERBB4, HIPK2, HSPD1, INHBC, KLF4, LHFPL3, MAFK, MERTK, PDE5A, PDE7B, PPP1R13B, PTPN4, TAOK1, TRA2B, YWHAH

Column: 427_2023_709_MOESM3_ESM.xlsx-ChEA_analysis-Unnamed_154
Genes (16): ACSF3, BMPR1B, CCDC38, CLK3, COL6A3, COX4I1, CUX2, DNAJA1, HAS2, HIPK2, KLF4, LAMC3, NOCT, PTPN4, VWC2, ZMYND10

Column: 427_2023_709_MOESM3_ESM.xlsx-ChEA_analysis-Unnamed_155
Genes (16): ABCB10, AMACR, COX4I1, CRYM, DNAJA1, ERBB4, HIPK2, INHBC, ITGA9, KDM6B, PDE5A, POMC, PTPN4, SDK2, TRA2B, ZC3H3

Column: 427_2023_709_MOESM3_ESM.xlsx-ChEA_analysis-Unnamed_156
Genes (15): ACOX3, ALK, CENPE, CHD7, DNAJA1, EMC2, EPS15, FABP5, GDNF, GNG4, LSM3, MAPK10, MKKS, SEMA3D, ZC3H3

Column: 427_2023_709_MOESM3_ESM.xlsx-ChEA_analysis-Unnamed_157
Genes (15): CHD7, FABP5, JAM3, KITLG, KRIT1, LAMC2, LAMC3, MAFK, NRXN1, NT5DC2, NUP133, SLC25A38, TAOK1, ZNF236, ZZEF1

Column: 427_2023_709_MOESM3_ESM.xlsx-ChEA_analysis-Unnamed_158
Genes (15): ABCB10, BMPR1B, CROCC, DNAJB9, FBXO31, GRID1, ITGA9, LRIG3, MAPK10, MYO15A, OPCML, SENP5, SGCD, SLC43A1, ZC3H3

Column: 427_2023_709_MOESM3_ESM.xlsx-ChEA_analysis-Unnamed_159
Genes (12): ASAP1, CHD7, CKB, DNAH3, FABP5, FGF13, LRIG3, MFAP3, PDE4D, RASGEF1B, REEP1, RFTN2

Column: 427_2023_709_MOESM3_ESM.xlsx-ChEA_analysis-Unnamed_160
Genes (13): AHCY, ANKRD50, FAM131B, NFKBIZ, NOL4, SAE1, SCPEP1, SNAP29, TAOK1, TBXAS1, USP45, VWC2, WDR17

Column: 427_2023_709_MOESM3_ESM.xlsx-ChEA_analysis-Unnamed_161
Genes (14): ALDH16A1, ATL1, CENPM, COBL, DACT1, DTD1, FGF18, FSTL4, MAP3K1, PRKG2, SDK2, SENP7, SF3B1, TRMT61A

Column: 427_2023_709_MOESM3_ESM.xlsx-ChEA_analysis-Unnamed_162
Genes (12): ALK, ARID1B, DLL3, GABRA5, MAFK, NRXN1, PLEKHH1, PTPN4, SGCD, WASF3, YWHAH, ZNF521

Column: 427_2023_709_MOESM3_ESM.xlsx-ChEA_analysis-Unnamed_163
Genes (12): DACT1, EPS15, GLRA1, IGHMBP2, KDM6B, MCF2, PJA2, PPP1R13B, RASGEF1B, SEC24A, SERINC3, TRMT61A

Column: 427_2023_709_MOESM3_ESM.xlsx-ChEA_analysis-Unnamed_164
Genes (12): BMPR1B, CCDC38, COL14A1, CUX2, MAP3K1, MBD2, METAP2, MKKS, PEX7, PKD1L1, POLI, RELT

Column: 427_2023_709_MOESM3_ESM.xlsx-ChEA_analysis-Unnamed_165
Genes (10): DNAH9, ELF2, ERBB4, IQCB1, LAMC3, NUP133, PDE4DIP, SNAP29, TXNRD2, WASF3

Column: 427_2023_709_MOESM3_ESM.xlsx-ChEA_analysis-Unnamed_166
Genes (11): AMBRA1, CHD7, COX4I1, FCHSD2, FOXJ3, GNG4, GRID1, LHFPL3, OPCML, PJA2, ZNF521

Column: 427_2023_709_MOESM3_ESM.xlsx-ChEA_analysis-Unnamed_167
Genes (11): DBI, DCC, KLF4, LATS2, LINGO2, NT5DC2, PDE4DIP, PEX7, THBS2, YWHAH, ZC3H3

Column: 427_2023_709_MOESM3_ESM.xlsx-ChEA_analysis-Unnamed_168
Genes (11): DBI, ELF2, KIAA1549, LHFPL3, MARVELD3, MYO9A, NOL4, NUP133, PDE4D, WDR17, ZNF516

Column: 427_2023_709_MOESM3_ESM.xlsx-ChEA_analysis-Unnamed_169
Genes (11): COL6A3, FCHSD2, FSTL4, GRID1, HAS2, HIPK2, KLF4, MAP3K1, SCPEP1, SGCD, USP45

Column: 427_2023_709_MOESM3_ESM.xlsx-ChEA_analysis-Unnamed_170
Genes (10): BPI, COBL, CUX2, GABRA5, LATS2, MYO15A, NFKBIZ, PML, SENP7, SUSD3

Column: 427_2023_709_MOESM3_ESM.xlsx-ChEA_analysis-Unnamed_171
Genes (11): ACOX3, ARB2A, ARID1B, LRIG3, MBD2, OLIG1, PDE7B, PDILT, SENP5, SETBP1, TTC39A

Column: 427_2023_709_MOESM3_ESM.xlsx-ChEA_analysis-Unnamed_172
Genes (10): CRYM, DNAJA1, ETV4, FOXJ3, NRG2, RASGEF1B, TNKS2, TRIM59, ZMYND10, ZNF521

Column: 427_2023_709_MOESM3_ESM.xlsx-ChEA_analysis-Unnamed_173
Genes (10): ARID1B, DACT1, DMRT3, ERBB4, LTF, NUP54, PJA2, PLEKHH1, PRKG2, SLC25A38

Column: 427_2023_709_MOESM3_ESM.xlsx-ChEA_analysis-Unnamed_174
Genes (10): ACOX3, ETV4, JAM3, MERTK, MVK, POLI, RSL1D1, TRA2B, TRDN, YWHAH

Column: 427_2023_709_MOESM3_ESM.xlsx-ChEA_analysis-Unnamed_175
Genes (10): ABCB10, EPS15, KDM6B, OPCML, PEX7, PJA2, SEMA3D, SNAP29, TTC39A, ZMYND10

Column: 427_2023_709_MOESM3_ESM.xlsx-ChEA_analysis-Unnamed_176
Genes (10): CCDC38, CENPM, DOCK2, ELF2, EVC2, HIPK2, LINGO2, NDUFB1, PDE4D, PEX7

Column: 427_2023_709_MOESM3_ESM.xlsx-ChEA_analysis-Unnamed_177
Genes (10): ABCB10, COBL, ELF2, EYA1, KDM3A, KDM6B, MAP3K1, PKD1L1, PTPN4, SETBP1

Column: 427_2023_709_MOESM3_ESM.xlsx-ChEA_analysis-Unnamed_178
Genes (10): ACSS2, ASAP1, CROCC, EYA1, FCHSD2, GABRA5, GRID1, NRG4, TBC1D9, TRMT61A

Column: 427_2023_709_MOESM3_ESM.xlsx-ChEA_analysis-Unnamed_179
Genes (10): AMBRA1, COL6A3, LATS2, LHFPL3, NRG2, PDE4D, PDE4DIP, RAB3GAP1, RRN3, VWC2

Column: 427_2023_709_MOESM3_ESM.xlsx-ChEA_analysis-Unnamed_180
Genes (9): ARID1B, DMRT3, MERTK, METAP2, MSRB3, NUMB, PIK3C3, PLAG1, THBS2

Column: 427_2023_709_MOESM3_ESM.xlsx-ChEA_analysis-Unnamed_181
Genes (8): ETV4, FBXL22, HS3ST4, LHFPL3, NRXN1, PEX7, POLR1E, TRIM59

Column: 427_2023_709_MOESM3_ESM.xlsx-ChEA_analysis-Unnamed_182
Genes (8): AMBRA1, ELF2, HIPK2, ITGA9, LMF1, PIK3C3, TRDN, TTC39A

Column: 427_2023_709_MOESM3_ESM.xlsx-ChEA_analysis-Unnamed_183
Genes (7): DDC, FCHSD2, GNG4, HIPK2, KITLG, NUP54, PPM1D

Column: 427_2023_709_MOESM3_ESM.xlsx-ChEA_analysis-Unnamed_184
Genes (8): DOCK2, FABP5, FBXL22, KRIT1, LATS2, SEMA3D, SETBP1, SKI

Column: 427_2023_709_MOESM3_ESM.xlsx-ChEA_analysis-Unnamed_185
Genes (8): ACOX2, FAM131B, ITGA9, NRXN1, POLR1E, TAOK1, TNKS2, WASF3

Column: 427_2023_709_MOESM3_ESM.xlsx-ChEA_analysis-Unnamed_186
Genes (8): COL6A3, CROCC, DNAH3, GNG4, OPCML, SETBP1, TYRP1, VWC2

Column: 427_2023_709_MOESM3_ESM.xlsx-ChEA_analysis-Unnamed_187
Genes (8): ASAP1, FAM131B, MSRB3, NRXN1, PIK3C3, TRA2B, TXNRD2, ZNF516

Column: 427_2023_709_MOESM3_ESM.xlsx-ChEA_analysis-Unnamed_188
Genes (7): ACOX3, AMBRA1, FOXJ3, KRIT1, LCAT, TRIM59, VWC2

Column: 427_2023_709_MOESM3_ESM.xlsx-ChEA_analysis-Unnamed_189
Genes (7): DNAH9, DNAJB9, DOCK2, MSRB3, NUP54, PDE4DIP, PPM1D

Column: 427_2023_709_MOESM3_ESM.xlsx-ChEA_analysis-Unnamed_190
Genes (6): ACOX3, ARID3B, ITGA9, PTPN4, RALY, THBS2

Column: 427_2023_709_MOESM3_ESM.xlsx-ChEA_analysis-Unnamed_191
Genes (6): CRYM, DLL3, DNAH3, SLC25A38, WASF3, ZMYND10

Column: 427_2023_709_MOESM3_ESM.xlsx-ChEA_analysis-Unnamed_192
Genes (6): CDRT4, DDC, ERBB4, KDM3A, POMC, WASF3

Column: 427_2023_709_MOESM3_ESM.xlsx-ChEA_analysis-Unnamed_193
Genes (6): ACSS2, CROCC, GNG4, NRXN1, OPCML, SEC24A

Column: 427_2023_709_MOESM3_ESM.xlsx-ChEA_analysis-Unnamed_194
Genes (6): FOXJ3, LINGO2, NRXN1, NT5DC2, PTPN4, TYRP1

Column: 427_2023_709_MOESM3_ESM.xlsx-ChEA_analysis-Unnamed_195
Genes (6): CDRT4, DNAH9, MARVELD3, MIIP, PKD1L1, TRMT61A

Column: 427_2023_709_MOESM3_ESM.xlsx-ChEA_analysis-Unnamed_196
Genes (5): ASAP1, EYA1, KLF4, KRIT1, MTIF2

Column: 427_2023_709_MOESM3_ESM.xlsx-ChEA_analysis-Unnamed_197
Genes (5): ASB11, FOXJ3, HSPE1, LMF1, RALY

Column: 427_2023_709_MOESM3_ESM.xlsx-ChEA_analysis-Unnamed_198
Genes (5): ARID3B, CRYM, DNAJA1, LMF1, TRA2B

Column: 427_2023_709_MOESM3_ESM.xlsx-ChEA_analysis-Unnamed_199
Genes (5): DLL3, DNAJB9, KLF4, OPCML, SLC25A38

Column: 427_2023_709_MOESM3_ESM.xlsx-ChEA_analysis-Unnamed_200
Genes (5): HS3ST4, HSD3B7, HSPD1, MAPK10, RALY

Column: 427_2023_709_MOESM3_ESM.xlsx-ChEA_analysis-Unnamed_201
Genes (5): MAPK10, POMC, TNKS2, TXNRD2, ZNF622

Column: 427_2023_709_MOESM3_ESM.xlsx-TFS_with_adj_p_0_01-AF4
Genes (61): AR, ARNT, BRD4, CDX2, CEBPA, CEBPD, CTBP1, CTBP2, CTCF, CTNNB1, DROSHA, FLI1, FOXA1, FOXA2, FOXM1, GATA1, GATA2, JARID2, KDM2B, KLF1, KLF4, KLF5, LEF1, LMO2, LUZP1, MBD3, MEIS1, MITF, MTF2, NFKB1, NR3C1, NR3C2, OLIG2, POU3F2, POU5F1, PPARA, REST, RNF2, RUNX2, SMAD3, SMAD4, SMARCA4, SMARCD1, SOX11, SOX2, STAT1, STAT3, SUZ12, TAL1, TBX3, TCF3, TCF4, TEAD4, TOP2B, TP53, TP63, UBTF, WT1, YAP1, ZFP57, ZNF217

Column: 427_2023_709_MOESM3_ESM.xlsx-Enrichment_Analyses_TF_list_2-Unnamed_2
Genes (28): AR, ARNT, CDX2, CEBPA, CEBPD, CTBP1, CTBP2, CTNNB1, FOXA1, KLF5, LEF1, LMO2, MBD3, MITF, NR3C1, REST, SMAD3, SMAD4, SMARCD1, SOX2, STAT1, STAT3, SUZ12, TEAD4, TOP2B, TP53, WT1, YAP1

Column: 427_2023_709_MOESM3_ESM.xlsx-Enrichment_Analyses_TF_list_2-Unnamed_3
Genes (41): AR, CDX2, CEBPA, CEBPD, CTBP1, CTBP2, CTCF, CTNNB1, DROSHA, FOXA2, FOXM1, GATA2, KLF4, KLF5, LEF1, LMO2, MEIS1, MITF, MTF2, NFKB1, NR3C1, POU3F2, POU5F1, REST, RUNX2, SMAD3, SMAD4, SMARCA4, SMARCD1, SOX11, STAT1, STAT3, SUZ12, TAL1, TCF4, TEAD4, TOP2B, TP53, TP63, WT1, YAP1

Column: 427_2023_709_MOESM3_ESM.xlsx-Enrichment_Analyses_TF_list_2-Unnamed_4
Genes (39): AR, ARNT, CDX2, CEBPA, CEBPD, CTBP1, CTBP2, CTCF, CTNNB1, FOXA2, GATA1, GATA2, JARID2, KLF4, KLF5, LEF1, LMO2, MEIS1, MITF, NFKB1, NR3C1, NR3C2, POU5F1, REST, RUNX2, SMAD3, SMAD4, SMARCA4, STAT1, STAT3, SUZ12, TAL1, TCF3, TCF4, TP53, TP63, UBTF, WT1, YAP1

Column: 427_2023_709_MOESM3_ESM.xlsx-Enrichment_Analyses_TF_list_2-Unnamed_5
Genes (32): ARNT, CEBPD, CTBP1, CTBP2, CTNNB1, FOXM1, GATA1, GATA2, JARID2, KDM2B, KLF4, KLF5, LEF1, LMO2, MITF, NFKB1, NR3C1, POU3F2, REST, RUNX2, SMAD3, SMAD4, SMARCA4, SMARCD1, SOX11, STAT1, STAT3, TCF4, TP53, TP63, UBTF, WT1

Column: 427_2023_709_MOESM3_ESM.xlsx-Enrichment_Analyses_TF_list_2-Unnamed_6
Genes (25): ARNT, CEBPD, CTBP1, CTBP2, CTCF, CTNNB1, FLI1, FOXA2, FOXM1, GATA1, GATA2, KLF4, LEF1, MITF, NFKB1, NR3C1, OLIG2, RUNX2, SMAD3, SMAD4, SMARCA4, STAT1, STAT3, TCF3, TP53

Column: 427_2023_709_MOESM3_ESM.xlsx-Enrichment_Analyses_TF_list_2-Unnamed_7
Genes (21): CEBPD, CTBP1, CTBP2, CTNNB1, GATA1, GATA2, KLF1, KLF4, LEF1, NFKB1, NR3C1, RUNX2, SMAD3, SMARCA4, STAT1, STAT3, TCF3, TCF4, TP53, TP63, UBTF

Column: 427_2023_709_MOESM3_ESM.xlsx-Enrichment_Analyses_TF_list_2-Unnamed_8
Genes (20): CDX2, CTBP1, CTNNB1, DROSHA, FLI1, FOXA2, FOXM1, GATA2, KLF4, LEF1, NFKB1, NR3C1, NR3C2, POU3F2, POU5F1, RUNX2, SMARCA4, STAT1, TCF4, TP53

Column: 427_2023_709_MOESM3_ESM.xlsx-Enrichment_Analyses_TF_list_2-Unnamed_9
Genes (15): LEF1, LMO2, NFKB1, NR3C1, NR3C2, POU5F1, RUNX2, SMARCA4, SOX11, SOX2, STAT1, STAT3, TBX3, TCF3, TP53

Column: 427_2023_709_MOESM3_ESM.xlsx-Enrichment_Analyses_TF_list_2-Unnamed_10
Genes (15): ARNT, BRD4, FLI1, GATA2, JARID2, KLF4, LEF1, NR3C1, NR3C2, RUNX2, SOX2, STAT3, TBX3, TP53, UBTF

Column: 427_2023_709_MOESM3_ESM.xlsx-Enrichment_Analyses_TF_list_2-Unnamed_11
Genes (12): CTCF, DROSHA, KLF4, MITF, MTF2, NFKB1, NR3C1, NR3C2, POU3F2, SMARCA4, SOX2, STAT3

Column: 427_2023_709_MOESM3_ESM.xlsx-Enrichment_Analyses_TF_list_2-Unnamed_12
Genes (9): CTNNB1, FOXA2, GATA2, JARID2, MEIS1, NFKB1, NR3C1, POU5F1, REST

Column: 427_2023_709_MOESM3_ESM.xlsx-Enrichment_Analyses_TF_list_2-Unnamed_13
Genes (8): AR, CTNNB1, KLF4, KLF5, NFKB1, TBX3, TCF4, TP63

Column: 427_2023_709_MOESM3_ESM.xlsx-Enrichment_Analyses_TF_list_2-Unnamed_14
Genes (8): CTNNB1, GATA1, JARID2, MTF2, POU3F2, SMARCA4, TEAD4, TP53

Column: 427_2023_709_MOESM3_ESM.xlsx-Enrichment_Analyses_TF_list_2-Unnamed_15
Genes (8): BRD4, FLI1, FOXA2, RUNX2, SOX2, SUZ12, TCF4, TP53

Column: 427_2023_709_MOESM3_ESM.xlsx-Enrichment_Analyses_TF_list_2-Unnamed_17
Genes (5): CTNNB1, FOXA2, NR3C2, SMAD3, SMARCA4
